Paper: PMC10570316
Gene lists read by software from the paper's tables and supplementary files (Rummagene). Names were converted to human gene symbols, whatever the organism studied; row order is not kept.

Column: 41419_2023_6209_MOESM1_ESM.docx-2-Gene_name
Caption: blotting substrate. The primary antibodies and secondary antibodies used were listed in Supplementary Table **S1**  supplementary file
Genes (156): YWHAH, SSRP1, MDK, HP1BP3, LDHB, ADAMTS1, LOXL2, SFRP1, CFL1, PSME2, PSMD7, NAA50, CP, DSG1, COL1A1, PSMD8, A2M, DIP2B, TFPI2, APOA1, SRSF3, GLB1, PACSIN3, H4C8, PSMD3, EEF2, FGB, RPS5, HPX, GNAS, SCARB2, CCT5, RPL26, SF3B3, TNPO1, SERPINA1, TGM3, DCD, DSC1, NQO1, ILF2, CDK1, CLTA, SDC1, FGA, COPB2, PSMC3, RPS7, MVP, VAMP3, S100A7, RPS15A, UBE2O, RPS3A, HMGB1, PA2G4, XRCC6, RPS16, TMCO1, STK10, NPEPPS, SERPINH1, H1-4, SPTAN1, CPZ, TRRAP, RPL31, ARL8B, RPS3, RPL36A, HSP90AB1, GDF6, CAVIN1, AHSG, CUL3, CSTA, PSMB6, RPS14, SERPINE2, RPL22, NID2, EIF4A1, MCM2, TFPI, CUL4B, CSE1L, H1-0, HTRA1, MATN2, GFPT1, PFKP, OTUB1, CSRP1, CLIC1, RAN, RAB35, PSMD13, PITPNB, PAICS, DSP, GNB1, QSOX1, LTF, STAT1, BLMH, RPS26, KNG1, SNRPA, ATP5F1B, RPS19, BZW1, HNRNPD, RPL3, PPP2R1A, CD9, PUS7, TNFAIP8, TEP1, HNRNPU, HBB, ANXA8L1, TUBA4A, CAND1, C4B, RPS4X, SYNCRIP, SERF2, IPO5, HEXB, IGLL5, CASP14, SERPINC1, PSMA2, DYNC1H1, PIP, TGFBI, RPS11, TLN1, CCN1, LAMP1, SERPINB12, NACA, FGG, KPRP, FTH1, PSMB5, H2BC13, SLC1A5, CLIC4, AMBP, RPS25, M6PR, CCN2, SERPINE1, PARP4, PSMC2
